Paper: PMC10682149
Gene lists read by software from the paper's tables and supplementary files (Rummagene). Names were converted to human gene symbols, whatever the organism studied; row order is not kept.

Column: main.nxml--Genes
Caption: for 5 s and 60 °C for 1 min. Primer sequences are shown in **Table 1**  Primer sequences for target genes and GAPDH reference geneGAPDHReversecaspase-3caspase-9Bcl-2BI-1
Genes (5): BCL2, CASP3, CASP9, GAPDH, TMBIM6
